Paper: PMC5027095
Gene lists read by software from the paper's tables and supplementary files (Rummagene). Names were converted to human gene symbols, whatever the organism studied; row order is not kept.

Column: 13062_2016_148_MOESM5_ESM.xlsx-Predictions_E_P_-hESC-Genes_that_are_common_between_mice_and_human; 13062_2016_148_MOESM5_ESM.xlsx-Predictions_E_P_-_mESCs-Genes_that_are_common_between_mice_and_human
Genes (179): LUC7L GCLC PTPA ZBTB45 EMD PIF1 EEF1D APH1A U2AF1 CISD2 PAN2 ELL PIK3IP1 CCT4 HSPD1 USP22 SLC39A1 EIF4A2 NFATC3 MCM2 IER5L RSRC2 TNPO3 TM9SF2 POLI SHB RNF139 H2AZ2 RPL6 MEX3A RHEB ZBTB1 PPP6R1 RGL2 TCFL5 SNRNP70 CNOT9 CDC37L1 PSME3 ACTR8 ATP5PF NUP88 GIPC1 PTAR1 SETD1A TRAP1 TMCO6 MIDN MIB2 ID3 RPS9 NRAS POLR1B RLIM CAPNS1 EEF1E1 RBM4 TMEM165 ERRFI1 AZIN1 POLG PIGM PFAS BAHCC1 CDC16 LMX1B GUF1 CLIC1 PER1 DLL1 DHX30 HNRNPAB PRR3 NR2E1 SIX6 BTG2 ALG3 DNLZ BAIAP2 ACO2 BCL7B FIZ1 CDK2AP1 ANKRD37 ARF6 HERPUD1 TXNDC12 CAPRIN2 SRSF4 F11R NUP54 SEMA4C CCNT1 SSBP4 FUS JUND E2F3 DUT YTHDC1 WWC2 GFER FLI1 ORC1 SNX18 HIPK3 PNRC2 ECI1 RBM33 DEGS1 PPP1R15B SRF LRPAP1 PANK4 PATZ1 PGRMC1 HSF1 ZCCHC3 MAPK1IP1L CC2D1B GEMIN7 OGA CAPRIN1 NSUN2 RPL35A HDHD5 PNPT1 ABHD13 AGPAT1 TMEM132E HNRNPDL EIF1AD SEC61A1 RBM39 YWHAZ MCL1 CFL1 AEN NKX2-3 BRWD1 SEC13 UBXN4 PDF FASN SPINT2 AVL9 ZC3H4 HNRNPR NONO HSPA14 CENPU CLN6 LPCAT1 SQLE ETV5 CASP3 NDUFS6 USP39 DPP3 PSMD1 SETX TOB2 PAX6 PDIA3 VPS26C NOB1 RABAC1 CASP8AP2 VCL UBE2B BAZ2A TYSND1 EIF3G COXFA4L2 TSPAN4 SLC7A5 CSNK1D CRB2 LIG3 EFTUD2
